Paper: PMC11876701
Source: Rummagene, which extracts columns of genes from supplementary tables. Genes are given as human symbols even where the study used another organism, and not in the table's order.

Column: 41598_2025_Article_91468.nxml-Table_1-Facies_code
Genes (8): F10, F9, F3, ATP5PF, F7, F8, F5, F2
